Paper: PMC11889358 (part 2 of 2)
Gene lists read by software from the paper's tables and supplementary files (Rummagene). Names were converted to human gene symbols, whatever the organism studied; row order is not kept.

Column: mmc7.xlsx-Sheet_1-Gene_names
Genes (1909): MYO1B SYT7 RAB7A AFF4 SNRPG WIZ TAF6 EXOSC1 PPA1 SDAD1 LARS1 BLTP3A TRIM56 UBQLN1 LMNB1 DDX41 WDR5 UTP3 PCF11 COMT UBL5 LMNA PSPC1 CCDC88B MYO5C TXNDC17 GART DAZAP1 SMCHD1 PIH1D1 ZNF217 RRS1 CMPK1 ZC3H4 ESD DSG2 RBM26 EIF3F QKI KRT18 CASP14 SMARCA4 SUPT4H1 ORC2 CAPZB EPB41L5 STRN4 CARHSP1 KIF20A PCLAF SRRM1 GIGYF2 LDHA RPL7L1 NMD3 ABCF3 PSMA4 KRR1 CSTF2 BAG5 MCM7 RPL22L1 RNF113A H2BC12 DSC1 USP8 TLE3 PFDN2 PSMC1 NUP93 CSK WBP11 SRRT TERB1 PES1 NCBP2 RPL27 MYBBP1A PLEC HNRNPDL KAT7 CORO1C HUWE1 RRP7A DSG3 BACC1 PGAM5 CCNB1 PTPRF RPS27 CIAO2A ELAC2 ZC3H8 UBXN7 ILF2 CBX5 ZCCHC17 WDR46 IPO7 ARID1A SEC31A CUX1 NCAPH SEPTIN9 EDF1 RRP1 DDX54 CALML5 AHSA1 STAT1 PFDN1 NUP98 HBS1L PSMA1 PDRG1 UBAP2L POLE3 RASGRF1 DDX18 PARP1 PCNP WDR36 SUMO1 KLK3 FARSA NUP188 PSME3 ATAD2 MYEF2 SENP3 SMC2 CPSF2 VPS72 PNKP CREBBP POP4 RPL15 NQO1 GPI SNRPA1 NOL7 BMS1 SRCAP HSP90AB1 CDYL2 FOXK1 LSM14B PURB JUP AIP MCM4 UPF1 POLR1A DTWD2 TRIR SEPTIN11 SLC25A11 RPL23 FABP5 PPM1G SETD3 ZMYND11 DDX6 MSH6 CCDC93 SREK1IP1 OSBPL9 PGK1 ELF2 DHX36 EIF3L SMNDC1 PAK4 RPS13 SBDS BAG6 EMD SYNCRIP EIF5B NCOA3 HSPB1 OTUD6B RNF214 CCDC12 CBR1 AP2M1 CPT1A UPF3B HNRNPF EMSY HNRNPR EIF4H GOLGA4 STRBP TACC3 DHX29 PDCD6IP PKN1 PRC1 SSB RAD50 ATP1A4 ARPC3 YY1 RPLP0 HSPA4 YAF2 TRIP12 PRPF4 RYR2 NUP107 MIF ARF5 RPN2 SNRNP70 COG1 CLASP1 HMCES SNRPD1 SF3B5 NANS POLR1E FXR1 IRF2BP1 GNL3 NEDD8 RPL14 CCDC88C CKAP5 PSME1 NSD1 SF3B4 BRI3BP DYNC1H1 TXNRD1 USP32 UTP14A PDS5B RP9 KIF22 HNRNPAB RIF1 RIPK1 GPHN RAD51C ANXA2 YWHAZ USP10 VTA1 DDX1 SRSF4 PFDN5 DBN1 PSMD9 ARFGAP2 APOC3 RFC2 AP1M1 ACTA2 ZCCHC8 HMGB2 RAB8A CAPRIN1 PCNA SUGP2 RARS1 EIF2S1 HMGB1 DHCR7 KPNA1 CNOT11 MACROH2A2 SEMA3C DUT INIP CTNNBL1 STMN1 ARPC5L TGM1 HSPA14 PPAN-P2RY11 SCIN CYFIP1 PPP4R3A RPRD2 YBX1 PAGR1 SACK1B COG6 DDX19B AP1S1 EXOSC7 HSPA6 NCAPD2 EIF2AK2 ZHX2 CREB1 RPS10 COPE GOLGA3 STX16 MACROH2A1 SYTL2 TRA2B PRPF19 XRCC1 DHX8 VPS4A FAM76B TRPT1 RBM3 COP1 APEX1 ACP1 EXOSC6 U2AF1 TRMT6 RNH1 SERBP1 CGGBP1 RPS2 RPL7A KPNA2 PRRC2A UTP6 EBNA1BP2 RPS6 TRAP1 CHD1 EDC4 ANXA6 SEC24C HSD17B10 PQBP1 WDR18 CTTN MYH9 PICALM DYNC1I2 MZT2B FLII MTA1 PFDN4 ASPH YTHDF1 CHD2 MRPL14 MPRIP POLR2E FLOT1 CCT6B CLIC1 SCRIB EIF4E CEBPZ NOC2L RPL23A DDX24 TBL2 H2BC9 MYO1C PELP1 XRN2 SMARCB1 ZNF22 EIF3E PSMD6 MCM3 NBN KARS1 CDK9 METAP2 POM121C GCN1 RPL11 PRDX3 EDC3 PHF5A AHCTF1 RIOX1 HSPA9 ZFHX3 SRPK2 UQCRQ RAB1B NOP56 PDIA3 AURKA CLUH SEPTIN7 CAPN7 TBL1XR1 RPS19BP1 KATNAL2 ARL6IP4 H1-5 GAN GTF3C4 XPOT MISP CHRAC1 PDS5A UBE2E1 SF3B3 RPL4 CCDC137 GOLGB1 HNRNPC ZNF510 BAIAP2L1 H3C15 CWF19L1 RCC1 TRPS1 CYC1 CNBP SRP72 RXRA BAZ2A SUMO2 RPL19 NTHL1 SERPINB12 SEPTIN8 NCBP3 KIF23 PSMD1 ELAVL1 WDR3 NEB RPS28 CTNND1 HINT1 RPAP3 TACSTD2 BCAS2 ZW10 ESYT1 NHP2 RPS5 CD2AP CBFB LARP1 LUC7L2 NAA30 FUBP1 SNRNP40 ST13 SMTN RDH11 POLR1G G6PD TRIM26 CNOT3 RABGAP1 SNRPD3 NUP205 RDX RTF2 UBE2E2 NKAP CFL1 MTPN HMGA1 RPL24 RBM8A TSR1 NUSAP1 GNL1 AEBP2 NSMCE3 TMEM214 GNG12 RREB1 PPP1CA PABPC1 SLC1A5 ACTG1 AFG2A H1-3 RPL34 CCT5 BAZ1A RRBP1 EIF4EBP2 EIF1AX FKBP4 ACAT2 MOB1A IDI1 ACIN1 TOP2A DHX16 RPS27A SSR4 RBM47 POLR1B GMPS EEF1A1 TPM4 AARS1 SAFB2 SNRPE AFDN RRP1B DDI2 ATP2A2 CGAS ACTB CAST CDH1 SRSF1 SPTAN1 BUD13 DCD STOM MYL6 ADD1 PAPOLA KIF4A CGN MAP3K11 MEPCE PACSIN3 CENPB EP400 KIF2C UBTF YTHDF2 EFTUD2 MRPS5 C1QBP CACYBP WRNIP1 PNN BTF3 PPIH CWC22 RNF114 HSPA5 DMAP1 PDLIM1 SUPT6H POLDIP3 PEBP1 DDX51 SS18 ACTR1A EXD2 DNAJB12 ACBD3 DHRS7B SLC30A6 CPSF7 AAK1 KRT19 ELOC CFAP99 DNM1L MYO6 TAF3 BOP1 CHMP1B THOC2 CSTF1 PFKP SHC1 FLYWCH2 DTWD1 CDK12 PHF6 RBM34 PAK2 POLR3D MRPS23 KMT5B STARD10 FAM120A PRPF38B DOCK6 CCDC86 DYNLRB1 DIAPH1 SERPINH1 SPATS2 CSNK1A1 ABCF1 GALK1 DNAJC8 ZGPAT ASPSCR1 SEC23B NCOR2 PUS7 VAMP5 GRSF1 PSMD5 EIF4B PHC3 INO80C RBBP7 NOG PSMA5 PUF60 PGP NTPCR SART3 POLR2B PABPC4 SPEN IMMT PSMD14 EIF3K RO60 CUL3 ATP5MK N4BP3 NPM1 PSMC5 RBM19 EVPL PSMD13 INPPL1 SEC16A CCT6A TCOF1 KPNA4 RPS3A TERF2IP PRDX2 SRSF11 DNAAF5 ZNF512 CCT8 ATAD3A AGO2 PAFAH1B3 ECPAS CCNT1 NHERF1 HNRNPH2 TPM3 MAD1L1 STOML2 TPX2 HELZ2 YBX2 GOLGA2 CAND1 TBCC PLK1 RPL35A CWF19L2 HDGF SAP130 FNBP4 FANCD2 DHX38 COPA GNL2 XRCC5 THOC7 ZFR RPS12 HK2 SMU1 RAD21 PAICS ILF3 RPL36 RAN ISY1 ZC3H14 PKP3 SART1 LIG1 AIMP1 ROCK2 STK10 PSMC2 SNU13 EIF2B4 PLAA RPL17 FBP1 MMGT1 AHCY KTN1 PSMB3 SRSF6 SCAF11 FBLL1 ATP6V1B2 MCM5 TFRC CDKN2AIP REEP1 SGPL1 CRTC2 PRDX1 SYMPK TPRG1L EIF4G2 INF2 RPS4X SRP68 PSMB6 CBX3 ENSA H1-2 ABCD1 KPRP PPP6R1 MBNL1 RPL28 KPLCE RPL32 PTBP1 EEF1A2 DNTTIP2 NOSIP USP36 POLR2D KANK2 SIN3B HSPH1 SRPK1 RBM4 UTP20 CTCF BYSL PPM1D MFAP1 DSG1 MORF4L2 RRP12 LUC7L PSMB4 PRKDC FBL SCFD1 HNRNPUL1 BABAM1 TAX1BP3 SLC3A2 RBM28 MAGED2 NELFE ALKBH1 LARP4B CDC73 EHD4 XPA H3-7 DDX31 POU4F3 EIF3I ZMYND8 YLPM1 RACGAP1 SELENOH RPL9 NCOA5 MAP4 PRRC2B NAA10 TPR SMC3 PPP1CB CTBP2 EIF3H FLNB TLR6 NSA2 RPL7 GAPDH EEF1D LRRC47 AP1G1 EEA1 RBMX2 CTU1 MED12L SNX1 DDX27 PLEKHA6 CORO1B TRA2A MYH14 NAA15 ZNF574 POLR1C NUDCD1 GOLGA1 KMT2B ZNF24 RACK1 TXLNA DCAF13 FN1 MED6 NUDT5 BAG2 ZNF598 STX18 CCAR2 METTL13 HSP90AA1 SRRM2 NOP14 PPP1CC RPS20 URI1 RYBP SEC23A MLF2 OGT RPL22 PHF14 NCOR1 PPP1R13L MBD2 H2AX JPT1 LSM3 IRF2BPL TUBB6 DYNC1LI2 GNB2 HIP1 SRBD1 CCDC9 SUPT5H RAPGEF2 POLA1 PSMD2 MORC2 H2AC12 CACTIN WAPL WDR4 ATXN2L RABEP2 CAPN1 EHMT1 WDR70 FMR1 TRMT61A PAWR CAPZA1 EIF5A COPS4 FXR2 SMARCC1 THRAP3 PSMC3 NKRF UNC45A GOLGA5 NAPG DDOST SAMD1 NOL9 RBMXL1 PPP1R8 COX5B FIP1L1 FAU CSF2RB EXOSC3 STAU1 CIZ1 ZNF800 PWP2 MAT2B ATF7IP PPL PDCD4 TOMM70 TWF1 FREM2 ZNRD2 PKM RBBP4 GORAB PRP4K EIF3C ATP5F1A GTF2E1 P4HB RBBP6 GMPR2 MCM6 VASP GPATCH8 CDC37 LASP1 CLTC EMC8 CIRBP SNRPD2 NOL6 TAF15 TLN1 PCBP1 ERH TRUB1 WDHD1 RUVBL1 RFC1 PHF2 SRSF7 RRP8 F8A1 SH3BP1 GPATCH4 NASP RBM17 SETD1A CPSF1 EIF3G SSBP1 ESRP1 STIP1 KHDRBS1 CLTB NUDT21 DDX3X TRMT1 NIPBL PHB2 PPP1R21 LSM5 MIDEAS HOOK2 CDC5L LAGE3 MAPRE1 DEK SBSN RPS26 NCAM2 VRK1 TAF10 COG2 BRD4 SEC22B PTMA TSPYL5 HSPA4L PSMA2 TECR SMARCC2 PFDN6 ESF1 PTMS TRIM24 UBXN1 THUMPD3 CENPC DIS3 PPWD1 RBX1 TXN ITCH RPS15A CCDC6 EPRS1 UTP4 NUP153 TCEAL6 SF3B1 TERF2 ACLY H2BC11 RGS10 TUBA1C S100A11 GTF3C3 WDR82 CMTR1 PCBP2 RAB11A CRIP2 CCDC71L USP14 CHTF18 KIAA1217 LRRC41 PAF1 PCDH15 NOL11 RNPS1 NACC1 TSLIG3A DHX30 ODF2L HMG20B LAS1L APOB NSF CALM3 THUMPD1 SKIC8 TOE1 ZYX BAG3 DIDO1 LGALS7 HMGN1 SFXN1 CMAS DDX46 SOD1 BRPF3 MOGS FKBP3 MTREX CELF1 THOC6 STAU2 H4C8 CENPF SLC39A10 CKAP2 EXOSC5 YBX3 CCNA2 FKBP15 MDH1 DPF2 PDCD11 RBM25 GRHL2 HSPD1 NR0B1 ABCE1 PSMG1 PSMB2 VRK3 MRPL4 ZNF185 RAVER1 MND1 GTF2F2 NUP133 KIF21A ACTR8 ENO1 SMARCA2 HMGN4 TSPYL1 DPYSL2 PLRG1 CAMSAP3 ZNF706 RSL24D1 HNRNPM NFIX MRPL15 TMA7 RPS8 ZNF3 ZMAT2 HNRNPD NFATC2IP RAB21 CTNNA1 NUP35 RPL38 EMG1 USP39 LRRFIP1 PPIE NME2 RRP9 PHGDH ATP2B1 BCL9L SRP54 SRP9 DKC1 PTPRK ARPC4-TTLL3 STARD7 EXOSC2 DCTN2 SKIC2 PUM2 ACTN4 RPL18A PBRM1 REPIN1 PDIA6 HP1BP3 SNRPB2 G3BP1 DDX5 NUMA1 NSUN2 MYH10 PUM1 MDH2 RPS14 RAE1 GTF2I CTNNB1 PGD UTP11 PSMD4 ANP32E DBNL XPO5 MVB12A LRRC59 XRCC6 TUBB4B STAT3 SAAL1 STAM TOMM34 MYL12A G3BP2 DIP2B SON TRIM28 VCL NELFA PSMD3 CCDC47 KDM1B EIF4A3 TSLIG3B UFM1 MSH2 ZBTB11 TBL3 ITPR3 TPI1 TKT BRIX1 DDX21 DNAJC9 TENT4B RPL36A RPRD1B CHTF8 HCFC1 SNAPIN NEDD1 FOXA1 BAZ1B VPS33B NCAPG C1orf35 PPP1R12A RPP30 WASF2 CAPZA2 PSMC3IP ACTBL2 PYGB TCEAL4 HACD3 ATP5PO TARDBP HTATSF1 GTF3C5 SNRPA POP1 EIF2S3 ANXA11 DNM2 CROCC PRKCSH BPTF PDLIM7 SPCS2 DNAJA2 BUB3 CHD8 KDM2A LMNB2 SPTBN1 SH3GL1 ZNF609 SPOUT1 BOD1L1 HIP1R CLTA WNK1 FASN RPL3 WDR1 SLC27A3 CCDC124 SQSTM1 RNF40 COPB2 TJP1 DDB1 RNF213 YEATS2 RFC4 MRPS14 ENY2 XRCC4 ATRX KIF6 TOP1 BZW2 CHD7 RCOR1 HMGN2 AIMP2 GET3 HNRNPL EIF3B ECHS1 CASZ1 NUP85 ZNF593 MBD1 PHB1 SUGP1 TXLNG RFC5 UIMC1 TRIM16 AKAP8 HEATR1 C19orf53 COPB1 PSME3IP1 RNF20 NOM1 RANBP1 EML3 RPL21 ADNP TANC2 BRD3 TEAD3 AURKB TBCB ATP1A2 STUB1 H1-6 TRMT112 LEMD3 ESRP2 CENPU SRSF9 BOLA2 NPEPPS RSL1D1 ABCF2 RMI2 COIL YWHAG RTKN EEFSEC SND1 CCT2 SLC7A5 TUBB CHD3 GEMIN7 NAT10 NUP58 HELLS LIMA1 SRSF3 GOLPH3 PPP2R5E TAGLN2 DNMT3A NUP210 CRABP2 RPRD1A MRGBP HNRNPA0 IPO4 SAP18 RAB35 DDX17 UBA1 RBM23 EXOSC10 MRPS22 DCP1A MPG TDP2 VAPA RPL13 ZNF326 HK1 PPP4C DARS1 SMARCE1 OGFR SLC25A5 NOP53 AAAS MAT2A ZNF703 PRRC2C RANBP3 AP1M2 ANLN ZC3H15 CLINT1 IQGAP1 GPD2 UBE2C RPLP2 MRM3 RPL29 UBN2 HEATR6 FAM133B SARNP HDGFL2 RBM22 KCTD15 EEF2 ZC3H13 FUS GSE1 OSBP PRPF3 MTDH POLE ASS1 SF3B6 EXOSC9 WDR55 SRP19 ACTR3 FTSJ3 FLOT2 RPS15 MED1 TP53BP1 RALY KIFC1 PDCD5 MTA2 TEX10 GATA3 NONO ZNF148 CSE1L ZC3H11A ALDH18A1 RPL10A EIF2B5 BASP1 UBE2M RAB5C DNAJB6 POP7 ARAP1 HNRNPH1 PRPF40A RBMX SF3A2 ARCN1 IGF2BP2 PPIA RTRAF SUPT16H NSRP1 SNAPC4 POLR2A ALDOC NUP214 H2AC6 PPID RAD23B GAR1 CD2BP2 NUCLEOLIN HAUS8 TUBB3 SFN RANGAP1 RBM15 STRAP GOLIM4 PYM1 PRPF31 GATAD2B PCYT1A HARS1 DDX42 EZR S100A9 HEXIM1 LSM12 RANBP9 SORD RPS11 RBM42 POLR2H GDI2 THYN1 UTP18 PRCC INCENP KLC4 RPS9 FEN1 KLC2 ASNSD1 RUVBL2 H2BC5 MLH1 DDX56 LUC7L3 YWHAB TXNL1 GPKOW RPL35 SAFB RCL1 CTDSPL2 CSDE1 PC ERLIN1 CAD CHD6 XPC POLR1F UTP15 CSTF3 ZNF316 COPG1 ANK3 C1orf174 FKBP8 TNPO1 TPM1 NCBP1 PPP1R9B CHMP4B YME1L1 ZNF638 GPS1 FGD6 ALDOA WARS1 EXOC6 FLNA RCOR3 SIN3A RECQL SURF6 ANKRD17 DNAJB1 NOP16 H1-4 RPS19 POGZ FYTTD1 NSD2 NARS1 SPTBN2 KMT2D ELOB SAR1A SLTM RANBP2 DLG1 SRSF2 NAMPT H1-10 RPN1 SEC13 SMARCD2 RAI1 ESYT2 LSM2 ATAD2B DRG1 EIF5 RPL36AL SOX11 HDLBP GSK3B NUFIP2 HNRNPK HNRNPH3 SHTN1 SLIRP ACTN1 HGS TUBB2B ARPC1B NOP58 HNRNPU KIF5B LYPLAL1 CCDC85C DNAJC7 ANP32A EPPK1 DENND1B MGMT CCT3 USP5 NUCKS1 RRP36 RBM33 PSMC4 AHNAK IKBKG RPL30 PLEKHA7 TJP2 HADHA CEP131 TSN PRDX6 KHSRP EIF2D TRIM33 DSP MAPK1 PPP1R10 CNOT2 PRPF8 DHX37 LEMD2 DCXR POLD2 RRP15 NT5DC1 AP3B1 CSNK2A1 EIF3M U2SURP CDYL EEF1B2 USP15 CCAR1 RCC2 ELOA SRP14 CBX1 FTH1 PNO1 CLASP2 RPL10 ZC3H18 CAPNS1 EPCAM SNRPF TCP1 AQR GSDMA NCAPD3 AP2A1 TRMT1L NRDE2 PRSS1 ZNF787 EEF1E1 WDR33 DNAJA1 LEO1 SRSF5 MKI67 CENPA CKAP4 HNRNPA3 LARP7 HDAC2 SRGAP2 LAMB3 RBM39 CPNE3 XPO1 GLYR1 SET DTD1 PPIB SLC25A3 CHAF1B MRPS33 DYNC1LI1 PSMA6 PLEKHD1 CBS PHIP ENAH COG3 ALYREF ADAR RTCB GATAD2A KDM1A HLA-C RPS23 NIFK UBA52 TSEN34 PTCD3 DDX23 SMC4 TMEM263 BCLAF1 POF1B IMP3 GTPBP4 CC2D1A NMT1 MACF1 ZNF830 MCM2 PPP5C AP2B1 ZCCHC10 RPL31 LIMD1 PSMA3 CUL4B PPFIA4 TAF4 YWHAH SSRP1 MRPL11 METTL3 RPL8 TOR1AIP1 EIF3D PKP1 HMGN3 BAIAP2 WAC LIG3 MGA SMC1A PRKCI PRKCD CWC27 PDAP1 HSD17B4 SRFBP1 DHX15 GTF2F1 EIF2A PPIG PURA NUP160 MYLK USO1 SLC4A1AP HNRNPA2B1 WDR43 DCTN1 PFKM RPS7 STK26 SSR3 CSRP1 NOLC1 SERF2 IK SF3B2 CHD4 UGDH CPSF3 CIAO2B HSPA1A PTPN1 COPZ1 SFPQ AATF MYOF NOP10 CHTOP NAP1L1 NHERF2 AKAP9 ATP6V1A RPS18 PFN1 PTPN23 PA2G4 IMPDH2 PRPF6 BRD2 ACACA EEF1G ALKBH5 HNRNPA1 SF3A3 UBR5 EXOC4 TFAP4 CHCHD3 NPM3 DLD HOOK1 ZFC3H1 C5orf24 DNMT1 CWC15 RELL1 MYO18A CCT4 LRPPRC CNOT12 ZNF512B TRIM32 PSIP1 RPSA REXO4 SYNE2 NAA40 PABPN1 TTF1 IARS1 RPL27A PPP2R1A UHRF1 MRTO4 ATG3 GAK KIF2A MORF4L1 EIF4G1 SKIC3 AKAP1 CHLSN NOP2 CPSF6 RPA1 RUFY1 EXOC2 THOC3 ATP6V1H ACAP2 DDRGK1 KNOP1 AASDHPPT DHX9 CHAMP1 NUP88 CFDP1 SMG8 CAMK2G RBM14 RPS21 RSBN1 SNRPB SF3A1 MATR3 NXF1 LSM6 NPEPL1 PRR12 EWSR1 TRAFD1 TMPO CDV3 SNX2 ZC3HAV1 PRMT5 SRSF10 H2AZ2 SLC25A13 KMT2A ALDH16A1 CHERP DENR CTR9 TCERG1 SNRNP200 NUDC CNDP2 OCLN EXOSC4 DDX39B PFN2 RFC3 ZKSCAN1 APRT TUFM ISG20L2 TRIP6 EIF6 MARK2 MECP2 TIA1 RPL6 TOP2B ACTL6A VPS18 COL22A1 UBR7 RPL12 MARCKSL1 RPS3 SUMO3 EHMT2 RPS17 SRPRB GCC1 NCDN KDM3B ASCC3 GNL3L RPS16 YTHDC1 RPS24 LYAR NSUN5 FARSB PPP2CA U2AF2 CKMT1A RSF1 FAM50A RPL26 VARS1 BANF1 LSM4 CETN1 HSPA8 TRIM25 DDX19A WTAP INTS7 TFAP2A CASC3 PLS1 SNX5 MTHFD1 SCML2 DOCK10 NBEAL2 NLE1 SLU7 TRAF2 TJP3 S100A7 SNW1 RPS29 KPNB1 AIFM1 POLD3 LARP4 MED22 ANAPC1 C11orf98 NAP1L4 PRKAR1A NOS1 MRE11 MDC1 CABIN1 PSMD12 GEMIN5 PSMD11 GNAS DDX50 SUGT1 ATP5F1B ZNF281 EPS15L1 TCEA1 S100A16 EIF4A1 GAPVD1 HSPB8 RPL18 THOC1 RPL5 ZMYM2 ASH2L SMARCA5 PSMA7 LOXHD1 RPS25 LLPH H1-0 MOV10 DDX10 PRMT1 CCT7 SACK1H MLX TIAL1 NACA EIF2S2 SF1 SAE1 YWHAQ SCYL1 CDK11B RPL13A HMGB3 CBX4 SUZ12 POLD1 NOMO1 POLR2C
